Paper: PMC9177824
Source: Rummagene, which extracts columns of genes from supplementary tables. Genes are given as human symbols even where the study used another organism, and not in the table's order.

Column: v1.xml-Table_1-Gene_Symbol
Genes (13): SERPINB1, SEMA3B, SLC7A11, MCAM, SERINC2, PTP4A3, CYP24A1, SERPINB6, PADI3, RASSF2, CRYM, G0S2, IDH2
